Paper: PMC11295080
Gene lists read by software from the paper's tables and supplementary files (Rummagene). Names were converted to human gene symbols, whatever the organism studied; row order is not kept.

Column: pnas.2321929121.sapp.pdf-0-ID
Genes (13): ANPEP CD14 CD19 CD2 CD4 CD5 CD6 CD7 CD8A CD9 FUT4 ITGB2 MME
